Source: Rummagene, which extracts columns of genes from supplementary tables. Genes are given as human symbols even where the study used another organism, and not in the table's order.

Genes (6): ARAF NOS1 NOS3 PLCG1 PLCG2 VEGFD
Column: FEB4-7-44.nxml--Gene_ID
Caption: participated in MCC mechanotransduction. According to the GO and PANTHER databases, we screened out **1**  List of VEGF signalling‐related proteins by iTRAQ proteomic analysis from the condylar cartilage of rats fed 4 weeks of soft and hard food dietVEGFDVGFR2KPCBARAFRASNNOS3PLCG2KPCTNOS1PLCG1KPCZ

Paper: PMC5221432
